Source: Rummagene, which extracts columns of genes from supplementary tables. Genes are given as human symbols even where the study used another organism, and not in the table's order.

Genes (10): ADRB2, CAV1, FGFR4, FLT4, GLIPR1, PIN1, SLC1A5, SPINK1, SPINT1, WFDC1
Column: v1.xml-Table_1-Others

Paper: PMC4432248
